Source: Rummagene, which extracts columns of genes from supplementary tables. Genes are given as human symbols even where the study used another organism, and not in the table's order.

Genes (211): ABCC9, ACTA2, ACTC1, ACTN2, ACVR2B, ACVRL1, ADAMTS10, AHNAK, AKAP9, ALX3, AMER1, ANK2, ANKRD1, BAG3, BCL9, BMPR2, BRAF, CACNA1C, CACNB2, CASQ2, CAV1, CAV3, CBL, CBS, CDK1, CHD7, COL1A1, COL3A1, COL5A1, COL5A2, CREBBP, CRYAB, CSRP3, CTNNB1, CUL3, DAPK3, DES, DMD, DSC2, DSG2, DSP, DTNA, EGFR, ELN, EMD, ENG, EP300, ESCO2, EYA1, EZH2, FBN1, FBN2, FKTN, FLNA, FLNB, FTSJ3, GATA4, GATA6, GATAD1, GLA, GPC3, GPD1L, GTPBP4, HCN4, HOXA1, HRAS, HUWE1, ILK, IRX1, JAG1, JPH2, JUP, KCNE1, KCNE2, KCNE3, KCNH2, KCNJ2, KCNJ5, KCNJ8, KCNQ1, KDM5A, KDM5B, KIFC3, KMT2D, KMT5B, KRAS, LAMA4, LAMP2, LDB3, LEFTY2, LIG1, LMNA, LRP2, LRP5, MAP2K1, MAP2K2, MED12, MED20, MEIS1, MID1, MT-ND1, MT-ND5, MT-ND6, MYBPC3, MYH11, MYH6, MYH7, MYL2, MYL3, MYLK2, MYOZ2, MYPN, NAA15, NAP1L1, NCAM1, NCKAP1, NCOA1, NEBL, NEXN, NF1, NIPBL, NKX2-5, NOTCH1, NOTCH2, NOTCH3, NOTCH4, NRAS, NRP1, NSD1, NUB1, OS9, PAX3, PCDHA13, PCDHA9, PDLIM3, PIP5K1B, PITX2, PKP2, PLN, PLXNA1, PLXNA2, PLXNA3, PLXNA4, PLXNB2, PLXND1, PQBP1, PRDM16, PRKAG2, PRKAR1A, PTCH1, PTEN, PTPN11, RAB10, RAF1, RANGRF, RASA1, RBM20, RBPJ, RECQL4, RNF20, ROR2, RYR2, SALL1, SAP130, SCN1B, SCN3B, SCN4B, SCN5A, SEMA3C, SEMA4A, SERPINH1, SGCD, SHOC2, SKI, SLC2A10, SLC4A1, SMAD2, SMAD3, SMAD4, SMAD9, SNTA1, SOS1, STAT3, SUPT5H, SUZ12, TBX1, TBX20, TBX5, TCAP, TGFB2, TGFBR1, TGFBR2, TMEM43, TMPO, TNNC1, TNNI3, TNNT2, TPM1, TRIM63, TSPAN12, TTN, TTR, UBE2B, UBR1, USP34, USP44, VCL, WDR5, WNT3, ZFPM2, ZIC3
Column: mmc3.xlsx-Table_S3_CHDgenes-Gene
Caption: 10 kb of these genes. We also curated a smaller set of CHD-related genes (**Table S3**)  Table S3. CHD gene list

Paper: PMC9118152
